Gene lists read by software from the paper's tables and supplementary files (Rummagene). Names were converted to human gene symbols, whatever the organism studied; row order is not kept.

Genes (17): ADAM33 ADRB2 CD14 CTLA4 GSTP1 IL10 IL13 IL4 IL4R MS4A2 NOS1 NPSR1 SCGB1A1 SPINK5 STAT6 TBXA2R TGFB1
Column: 1471-2350-14-51-S3.xls-Sheet1-Table_E3_Comparison_of_association_test_results_before_448_patients_and_after; 1471-2350-14-51-S2.xls-Sheet3-Table_E2_Complete_association_results_for_the_AR_phenotype_and_allergen_sensitization_in_the_Chinese_population
Caption: with any asthmatic symptoms and repeated the association analysis for this population (Additional file **3**)  Additional file 3: Table S3 Comparison of association test results before (448 patients) and after  Click here for file

Genes (21): ADAM33 ADRB2 CCL5 CD14 CTLA4 GSTM1 GSTP1 IL10 IL13 IL4 IL4R LTC4S MS4A2 NOD1 NOS1 NPSR1 SCGB1A1 SPINK5 STAT6 TBXA2R TGFB1
Column: 1471-2350-14-51-S1.xls-Uppdaterad_20101210-Table_E1_Complete_association_results_for_the_AR_phenotype_and_allergen_sensitization_in_the_Swedish_population
Caption: A total of **1**  Additional file 1: Table S1 Complete association results for the AR phenotype and allergen sensitization in the Swedish population  Click here for file

Genes (7): ADAM33 ADRB2 IL4R MS4A2 NOS1 NPSR1 SPINK5
Column: 1471-2350-14-51.nxml--Gene
Caption: All tests of the SPT with an uncorrected P-value <0.05 are shown in Table **4**  Association of SNPs with P<0.05 for sensitization to allergens in the Chinese populationB.tropicalisSPINK5ADRB2NPSR1/AAA1NPSR1MS4A2NOS1IL4RADAM33

Paper: PMC3653682
